Paper: PMC12384812
Source: Rummagene, which extracts columns of genes from supplementary tables. Genes are given as human symbols even where the study used another organism, and not in the table's order.

Column: medi-104-e44089-s001.docx-1-Abbreviations; medi-104-e44089-s001.docx-2-Abbreviations; medi-104-e44089-s001.docx-3-Abbreviations; medi-104-e44089-s003.docx-5-Systemic_inflammatory_regulators_Outcome
Genes (21): CCL2, CCL27, CCL5, CCL7, CXCL10, CXCL9, HGF, IL10, IL13, IL17A, IL18, IL2, IL4, IL5, IL6, IL7, IL9, KITLG, MIF, TNFSF10, VEGFA
